Gene lists read by software from the paper's tables and supplementary files (Rummagene). Names were converted to human gene symbols, whatever the organism studied; row order is not kept.

Genes (24): CPT1A, CXCL10, CXCL9, GATA3, HIF1A, HK1, HPRT1, IFNG, IGF1, IL10, IL17A, IL2, IL4, IL6, PDHA1, PKM, PPARG, RORC, STAT3, TBX21, TGFB1, TLR2, TLR4, TNF
Column: 41390_2023_2794_MOESM1_ESM.pdf-0-Gene

Paper: PMC10798898
